Paper: PMC12312442
Gene lists read by software from the paper's tables and supplementary files (Rummagene). Names were converted to human gene symbols, whatever the organism studied; row order is not kept.

Column: NIHMS2097587-supplement-Supplementary_Table_1.docx-0-Gene
Genes (21): ABCB1, ACTA2, ALCAM, ANPEP, ANXA5, BDNF, BGLAP, BMP2, BMP6, BMP7, CASP3, COL1A1, CTNNB1, EGF, ERBB2, FGF2, FUT1, FUT4, FZD9, GDF15, GDF6

Column: NIHMS2097587-supplement-Supplementary_Table_1.docx-0-Gene_1
Genes (22): GDF7, GTF3A, HAT1, HDAC1, HNF1A, ICAM1, IFNG, IGF1, IL10, IL1B, IL6, INS, ITGA6, ITGAV, ITGAX, ITGB1, KAT2B, KITLG, MCAM, MMP2, NES, NOTCH1

Column: NIHMS2097587-supplement-Supplementary_Table_1.docx-0-Gene_2
Genes (20): NUDT6, PDGFRB, PIGS, PPARG, PROM1, PTPRC, RHOA, RUNX2, SLC17A5, SMAD4, SMURF1, SMURF2, SOX2, TBX5, TERT, TGFB1, TGFB3, TNF, VEGFA, WNT3A
